Paper: PMC12443754
Gene lists read by software from the paper's tables and supplementary files (Rummagene). Names were converted to human gene symbols, whatever the organism studied; row order is not kept.

Column: fphar-16-1595177.nxml-TABLE_3-Formula_code
Genes (11): F7, F8, F2, F12, MAMLD1, F11, F3, F9, F10, F5, ATP5PF
